Paper: PMC6126875
Source: Rummagene, which extracts columns of genes from supplementary tables. Genes are given as human symbols even where the study used another organism, and not in the table's order.

Column: pgen.1007607.s025.xlsx-SupTable_8-Unnamed_1
Caption: Interestingly, 28 cis-eQTLs (**S8 Table**)  List of significant multi-region cis-eQTLs resulting in amino acid change.(XLSX)  Click here for additional data file
Genes (7): BTN3A2, CHRNA5, DDHD2, GSTO2, PCDHA10, WBP2NL, ZSCAN31

Column: pgen.1007607.s025.xlsx-SupTable_8-Unnamed_2
Caption: Interestingly, 28 cis-eQTLs (**S8 Table**)  List of significant multi-region cis-eQTLs resulting in amino acid change.(XLSX)  Click here for additional data file
Genes (19): BTN1A1, BTN2A1, BTN2A2, CHRNA5, CYP2D6, DDHD2, GSTO1, H1-1, H2BC13, OR14J1, OR2J2, PCDHA1, PCDHA2, PCDHA3, PCDHA4, PCDHA5, SLC17A2, TRAF3IP2, ZSCAN31

Column: pgen.1007607.s024.xlsx-SupTable_7-Unnamed_1; pgen.1007607.s027.xlsx-SupTable_10-Unnamed_1
Caption: (2), it was determined to be an eQTL in all tissues assessed using MT-eQTL (S4–**S7**)  cis-eQTLs significant in multi-region meta-analysis of four overlapping regions between UKBEC and GTEx (Fig 1, analysis C).(XLSX)  Click here for additional data file
Genes (27): ADAMTSL3, ATP5MC2, BTN3A2, CD46, CHRNA5, DDHD2, DRC4, GSTO2, H3C6, H4C8, HPR, LMAN2L, MASTL, MAU2, MNT, PCDHA10, RRN3, RSRC1, SPATA7, SRD5A3, SRR, TMEM81, TOM1L2, TYW5, WBP2NL, ZNF155, ZSCAN31

Column: pgen.1007607.s022.xlsx-SupTable_5-Unnamed_1
Caption: regions in UKBEC or GTEx separately (Fig 1, analyses A and B, S8 Fig, **S5**)  Most significant cis-eQTL for each associated eGene from multi-region analysis in UKBEC.(XLSX)  Click here for additional data file
Genes (23): ARL14EP, ATP5MC2, BLOC1S2, BTN3A2, CHRNA5, EEF1AKMT3, FADS1, GSTO2, HPR, MASTL, MRPL43, MTRF1L, OLA1, OR2B8, PCDHA10, PMS2, SEPTIN3, SRD5A3, SRR, TYW5, WBP2NL, ZNF155, ZSCAN31

Column: pgen.1007607.s023.xlsx-SupTable_6-Unnamed_1
Caption: UKBEC or GTEx separately (Fig 1, analyses A and B, S8 Fig, S5 and **S6**)  Most significant cis-eQTL for each associated eGene from multi-region analysis in GTEx.(XLSX)  Click here for additional data file
Genes (101): ADHFE1, ARTN, ATP23, BAG6, BAK1, BEND6, BLOC1S2, BTN3A2, C4A, CD46, CDAN1, CDK10, CENPM, CERS5, CHRNA5, CISD2, COA8, CYP2D6, DCST2, DDAH2, DNPH1, DRC4, EARS2, EEFSEC, ELAC2, FAM178B, FTCDNL1, GCSH, GIGYF1, GLYCTK, GOLGA6L4, HFE, HLA-A, HLA-B, HLA-C, HLA-DOB, HLA-DPA1, HLA-DPB1, HLA-DQA1, HLA-DQA2, HLA-DQB1, HLA-DRB1, HLA-DRB5, HLA-G, HPR, INO80E, KIAA0040, LACTB, LRP8, LY6G5C, MAPK12, MED24, MICB, MRM2, NCOA6, NDUFS1, NOTCH4, NPHP3, NTAN1, NUP85, PBX2, PCDHA10, PCDHA13, POLR3H, POU5F1, PRMT7, PTPRE, RBBP5, RFT1, RLBP1, RPS17, SDCCAG8, SEPTIN12, SERPINC1, SLC25A12, SMIM19, SMIM2, SMIM22, SNORC, SNX19, SPATA33, SPPL3, TAP2, TMCO6, TMED4, TMEM81, TOM1L2, TOP3B, TRIM26, TRIP4, TSGA10, TUBA1C, VARS2, WBP2NL, WDR55, WDR73, ZNF322, ZNF391, ZNG1A, ZSCAN23, ZSCAN31

Column: pgen.1007607.s030.xlsx-Sheet1-Unnamed_3
Caption: colocalisation between the GWAS and lead eQTL signals for seven of the thirty-three eGenes (**S13 Table**)  Colocalisation analysis of schizophrenia-related GWAS SNPs.(XLSX)  Click here for additional data file
Genes (22): ADAMTSL3, ATP5MC2, BTN3A2, CD46, CHRNA5, DDHD2, DRC4, GSTO2, H3C6, H4C8, HPR, LMAN2L, MASTL, MAU2, MNT, PCDHA10, RRN3, SRR, TMEM81, TOM1L2, TYW5, WBP2NL

Column: pgen.1007607.s026.xlsx-SupTable_9-Unnamed_1
Caption: the two analyses despite our use of healthy brain tissue alone (π1 = 0.73, **S9 Table**)  cis-eQTLs with FDRmeta < 0.05 in multi-region meta-analysis that are also significant in CommonMind Consortium schizophrenia case-control eQTLs, list by top eQTL per eGene.(XLSX)  Click here for additional data file
Genes (83): ACTR5, ADHFE1, ANKRD27, ARL14EP, ATP5MC2, BEND6, BTN2A2, BTN3A2, BTN3A3, CBR3, CD46, CDK10, CERS5, CISD2, CNPPD1, CPT1C, DDHD2, DNA2, DNAH7, DRC4, EEF1AKMT3, EEFSEC, ELAC2, EMB, FADS1, FKBP11, FTCDNL1, GLYCTK, GSDME, GSTO2, H4C8, HPR, INO80E, LY6H, MAEL, MAU2, MED24, MRM2, MTRF1L, NEK1, NKAIN1, NMRAL1, NPHP3, NUP85, PCDHA10, PCDHA13, POLR3H, PPM1M, PRMT7, RBBP5, RMC1, RNASEH2C, RRN3, RRP12, RSRC1, RWDD3, SAXO2, SETD6, SFI1, SLC25A12, SLC35D4, SMIM19, SNORC, SNX19, SPATA7, SRD5A3, SRR, TMEM81, TOM1L2, TOP3B, TRIT1, TSGA10, TSNAXIP1, TYW5, VPS9D1, WBP2NL, ZKSCAN3, ZNF155, ZNF391, ZNF501, ZNF502, ZSCAN23, ZSCAN31
